Paper: PMC11047116
Source: Rummagene, which extracts columns of genes from supplementary tables. Genes are given as human symbols even where the study used another organism, and not in the table's order.

Column: v319.xml-Table_1-Gene
Genes (21): ADCY5, AP4M1, ATM, ATP1A3, ATP7B, CACNA1A, CYP27A1, DDC, FXN, GCH1, GNAO1, KCNA1, MECP2, NKX2-1, PANK2, PNKD, PRRT2, SGCE, SLC19A3, SLC2A1, TTPA
